Source: Rummagene, which extracts columns of genes from supplementary tables. Genes are given as human symbols even where the study used another organism, and not in the table's order.

Genes (1071): SERPINI1, RAPGEF1, B3GNT7, TRIM15, GADD45G, METRN, FOXE1, ATP10A, BMP2, SIGLEC5, ACBD5, MUC15, MECOM, LAMC2, ACSF2, SPATA31H1, PCDH7, USP25, RHEBL1, PEG10, HIF3A, SH2D1B, TMEM59L, SLC15A3, NEXMIF, KIRREL3, MAF, LCE2C, DMC1, ADAMTS3, TAC3, TAC4, PNMA2, PRSS23, FGG, TMEM47, WNT8A, OASL, ZNF484, SCGB3A1, MPPED2, CMTM2, KLRC4, NCKAP5, NAGPA, USH1C, IMPDH1, CALHM5, S100A8, NLN, CIMAP1A, CDH3, HCAR3, COQ8B, ZNF518B, PNPLA5, KCNIP1, ELN, OPALIN, ALCAM, ESRRB, UBA7, GPHA2, FZD10, TMEM44, NRG3, BSN, ZNF620, H4C16, APLN, LNPK, TNFRSF19, RASA4, TRAF1, PACSIN1, NDST4, UBR4, PTPRG, APOBEC3A, NLRP3, IFITM1, CYP2C19, ERBB2, HOPX, WDFY4, HIVEP3, MIP, CHRNB2, MATN3, RHBDD1, IL36A, RAP2B, IL17A, PLK5, SSH1, IGSF9B, MRC2, AXDND1, ZNF596, DYRK1A, OLFM3, PCDH19, C11orf96, IRX1, SEMA3D, MED13L, GRIN2B, NANOS1, SLC6A12, SSX3, BHMT, MMP1, TMEM233, AP2B1, RASL12, ASB5, CFAP68, PRND, TBC1D10C, NCF2, BST2, PRKCA, TMED9, TTLL6, PABIR3, COX6B2, PRKAR2A, OR10R2, OR52K2, ISG15, CEACAM5, CD274, GIMAP7, CDC50B, TRAPPC3L, SPG11, GNAS, PEAK1, EGR1, ZNF605, C16orf78, SCGB2A1, TMEM179, SOCS3, VN1R4, H6PD, TMEM131L, SIRPB1, IFI44, ADGRD1, PLD1, MT4, MYCT1, ZNF571, CASP1, PPM1H, FGFBP1, C3orf70, NOVA1, EML2, PLXNA4, ZSCAN4, TMEM255B, MAP7D2, XYLB, OAS2, GPR68, ATP6V1C2, LOX, SPANXN3, HEMK1, DDX3Y, HMGA1, UNC79, DNAJC27, AHNAK, NECTIN4, ALDH1A1, NRG1, PRLH, CEP104, RXFP1, CCDC7, PAGE2, FEM1A, RALGPS1, LPP, THEMIS2, MDK, FASTKD4, CCR7, SERTM1, LILRA3, SHPRH, MUC17, CCL19, IDS, ELL3, FEV, ASNS, WDR97, C9orf72, PDGFRA, ARHGDIG, ACSM5, RPS6KB2, ABCA4, PPP1R16B, INPP5A, OVOL1, ARRB1, SLC2A10, HSD17B3, TNS1, TRIM22, GABRQ, MRO, SIGLEC7, HLA-DRB4, COBLL1, RNF150, VWA3B, HSH2D, MGAT3, LNX1, HERC6, SMPD3, MYH11, CNGA4, CACNG7, DLG2, AKR1B10, ANO1, CDH5, LRP2, TRIM54, FILIP1, ZKSCAN8, TRIM23, ABRAXAS1, DMRTB1, MAGEA2B, RIMS2, RTP4, EDNRA, DHX58, CCL20, DISC1, OR1F1, PLAAT2, NTRK1, PRSS1, ZNF492, TAFA4, NAALAD2, TNFSF10, DAZL, HUNK, ATXN3, KCNN3, PTGFR, TLR3, ACE2, KLHL32, LGALS4, ZC3H12D, ODF4, ACVRL1, PCSK2, SMCO2, CHAT, MAGEA10, RTP1, NUDT11, PRSS8, DKK2, GIMAP2, PMAIP1, SOSTDC1, STOX1, BTBD16, KLHL18, PHGDH, CDH1, LRRC32, TNFRSF9, NRXN1, SPTBN5, NUDT3, NFE2, YIPF7, TAFA2, NUDT10, GMPR, IRF7, PCDHGB1, FSHR, C16orf89, NOD2, DEFB119, IL1RAP, APOBEC3D, HOXD10, RBM8A, EPHA7, LIMK2, SEMA6D, CHRM3, ZFHX2, ACO1, HTR6, CDK6, SHANK2, HTR1E, ZBTB18, CIP2A, ADD3, SERPINB9, KRTAP4-1, EDA2R, LYRM7, PLG, PDZD7, CRISPLD2, GCNT1, TRPM5, ERN1, KITLG, NUCKS1, FBXL18, CPEB4, PRSS50, F2RL2, GBP2, STMN1, CFAP157, NPPB, DCAF4, IFNL1, TMEM140, DIS3, IL22, PLEKHH1, CFAP300, SYNJ2, CH25H, CEACAM3, LGR6, PTPRT, GNG3, FCN2, MUC12, PLXNA2, BMPR1B, RANBP3L, SPTLC3, HAL, NPM3, GBP1, PRELID1, CEMIP, DAPL1, SPDYE8, PLEKHA4, DIPK2B, A1CF, FAM89A, ATF6B, ACOXL, OLIG2, FAM20A, MBNL3, IL3RA, DMRTC1, SERPINA5, RAB7B, FAXC, TTC39B, SHBG, SLC1A3, FGF13, PAQR7, SGK2, CFAP100, CXCL10, ANGPTL8, ST6GALNAC2, SLC2A13, SNRNP35, CXCL11, PIP5KL1, SATB2, ADAM19, USP40, C7orf33, FOS, SOD2, LRRTM4, MSR1, IKZF1, CPXCR1, ADAMTS13, CKLF-CMTM1, RNF24, GJA4, PLPPR1, L1CAM, SPACA5, LCN1, HSPB9, NMNAT2, F10, MYCN, NALF2, PTPRS, RNF186, PAQR8, MROH5, ZNF331, GABARAPL1, CFAP44, FAM171B, RSPH3, EXOC8, SIRPD, SEC24D, STX1A, SPG7, CLEC2D, MAP1B, TSLP, WDR86, CA12, ERC2, CCL3, TPPP2, ADAM11, ZBTB12, CEACAM7, MYCBPAP, FOLH1, WFDC8, AVPR2, ANGPT2, GPAM, TMPRSS11B, STIP1, LRG1, IKZF2, KRT6A, NOX4, TNF, B4GALNT4, NEK8, ICOS, TAT, LRRC25, APBA1, ATP11A, RASD1, BTBD9, MAPK4, ASPA, PAGE4, BCO2, RGCC, CTSW, CX3CL1, FGR, CYTH4, HYAL4, HOXB1, ACVR1C, SCUBE1, FLRT1, VMAC, NEUROD6, SLC25A2, CSF1, TREML1, STON1, ZNF169, RHAG, SIAE, HSF5, LRIG1, MGAT5, WNT11, IL6, CTH, IDI2, TMEM169, AGBL4, ARID2, PTN, LOXL3, TEKTL1, ZNF606, TMEM86A, ABCA5, C2, RPRM, TET1, KCNQ2, FOXN4, INSL5, MCOLN1, BATF2, SPEF2, POF1B, INPP5D, THAP9, DEAF1, FATE1, KRT77, SPRY3, CCDC89, TRANK1, NT5DC2, CRCT1, MEOX1, KCNK12, CBS, SLC12A8, AIM2, PLCG2, ZNF160, STK17A, LTBP2, GRIA1, TMEM119, GBP4, SNAP25, ARSG, ASGR1, HOOK1, CDH26, NPHS1, KIZ, OLR1, AJAP1, TTLL1, PMP22, INPP5J, MVB12B, UTP23, C1orf167, AOC3, SERPINB3, SUN2, AGXT, SLC2A3, LANCL2, SLC4A1, TRAM2, SLC39A12, PRM2, PIP5K1B, CFAP91, SYNPO2L, NR4A1, IRAG2, PRKG2, B3GNT2, PRKCB, TSPAN33, CPXM1, ERP27, KLK8, IGDCC3, DLX3, BEND7, COQ10B, HOXD8, BPIFC, MYL7, BDKRB2, MATN2, MMP28, NFE2L3, SELENOV, CCDC120, FOXP4, NF2, ZAR1, HIPK3, GATA1, LCE1E, ING3, SECTM1, IL4I1, DYNLT5, LILRB4, ATPSCKMT, TRIM31, HAPLN2, ELMO2, GPR22, DAND5, SPDYE3, ANAPC1, CDH6, DUSP16, DDX60, AGR2, IL13RA2, TCEAL5, PITPNC1, STARD9, CACNG6, SNED1, ARHGAP20, SFTPA1, TNFRSF13B, TUBB1, SYT1, PSD2, CD177, PIWIL3, ITGAX, ALPK1, PLA1A, KASH5, MYORG, SLC26A1, USP18, GALNT6, CYP2J2, CFAP57, ABRA, TOX3, PDE5A, SBK1, RAD51B, FBF1, NEK10, KLKB1, CD53, SETMAR, ATCAY, PDHA2, BMF, DOC2B, CD19, PLEKHG1, IKZF3, PPM1K, RASSF10, TNFAIP6, IL7R, NFKBIA, RALGDS, SERPINB4, ASZ1, LRRN3, DLX2, MADCAM1, MDFIC, RANBP3, IGHMBP2, ARL11, GABRA1, MT-ATP6, FTMT, FGFR1, TFF3, ZNF570, PARP9, HDAC9, INMT, DIAPH2, SMARCC1, ZNF395, SHLD2, NME9, CGNL1, STC2, PRSS3, APOL3, GRK3, LAMP3, MINDY1, CXCL5, ASIP, ETV7, CALCR, DNAJB8, CHRNA3, TCF7L2, CFB, PDE4DIP, KLF5, H2AC1, FGF5, GNA15, DST, ARHGEF25, CPLX1, CCL3L3, ZNF337, ZIC4, IFI44L, ZEB2, COL4A1, POU4F3, PSG4, PTPN11, FGL1, CERK, MERTK, TANC2, RPS26, TRIM38, ST6GAL1, SLC7A7, ANKRD52, LVRN, CMYA5, IL34, IDO1, IDO2, AIF1, INPP5B, FAM13C, ZBTB32, ADAMTS9, PLCL1, NMUR2, ARHGAP32, ROBO4, MX2, KRTAP19-1, METTL14, PUS10, FKBP1B, DDR2, DAPP1, PAGE5, LENEP, NLRP12, KRT19, FDCSP, CTRB1, FAM124A, BARHL1, ATP13A4, STARD4, GPM6B, CSMD2, LMAN1, CDADC1, LGALS9C, GRIA4, HSPB3, FAT3, SLC25A37, GRAPL, MTSS1, APBB1, ZC3HAV1, MFSD6L, GNAO1, SNTG1, HTR3C, ITGB8, TBC1D32, ZPBP2, SLFN13, SLFN5, FAM20B, C20orf173, OR10H3, AOAH, PRAP1, GALNT16, CYTIP, NR6A1, MYCL, MCEMP1, TBX1, RRAGD, COXFA4L3, HERC5, SAMD9, PDPK1, EMD, CSAG1, TBX5, TRPC3, INTS6L, PAH, CNTNAP3, RGN, GALNT12, BTBD8, MUC16, ZNF396, SLC26A9, ODAM, MAN1A2, FMO5, MYH7, PLPPR3, LPL, AK4, HAPLN3, IFNB1, POU2F3, CD2, POU2F1, SERTAD4, FAAH2, XAF1, IFIT3, EFNA3, F2, COMMD5, SIDT1, SLC60A1, CD3E, OLAH, ACAD10, LY6G5B, REC114, FASTKD1, G6PD, RGS4, PLCH1, PON1, LRRC38, CD36, MNX1, RHOV, NLGN1, SYNPO2, SOCS4, DNTT, HDX, ITK, CARD11, CYP4X1, SLC32A1, TNC, BCO1, PHC1, ZNF658, NAXD, ZXDC, BTN3A1, ARHGAP33, IFIT2, PSKH2, GPR137C, FBXO32, ETV3L, TSPAN5, MSMB, NR4A2, FCAR, IL16, PRDM7, KRTAP9-8, BCAT1, CEACAM6, NKD1, ANKH, RTL9, WFDC5, CCDC39, PNMA3, GPR146, WDR26, ANGPT1, CFC1, DDX53, GARIN3, AREG, B4GALNT3, GRM2, MS4A7, GPR85, RIMKLB, CSDC2, APOBR, SEC61A2, H4C7, FILIP1L, TCF4, KLK10, CD99L2, CECR2, AQP5, SSX2, GTSF1L, CASP9, PPP2R1B, KRT2, SKI, ZNF827, KCND2, CENPL, ZNF682, CDSN, PRR18, PGM2L1, PLD3, SHOX, OR6Y1, MYO16, NRIP2, RS1, PROC, TIGD6, SNX20, AP1B1, STARD5, GDPD3, IL1RN, SP110, RIGI, PLSCR1, TPH2, MLN, WARS1, CDH16, STAT1, CXorf51A, TAF15, NXNL2, ITGB3, DLX4, XKRX, PHKA1, TMEM223, ABCC6, TYMP, SARDH, C4orf17, SSTR2, BTN2A2, ABCC4, KNDC1, FZD4, RAB25, NBEAL2, LRRC4, UST, VXN, ACE, FGF22, LRRC3, NTRK3, TM4SF4, REN, ZNF461, LTA, DAZ2, POU6F1, CFHR5, RORA, ARL14, PDS5B, RTN4RL1, FCRL5, GAS2L2, STX11, XIRP2, APOC3, GPR15, GLIPR1L1, ABCC8, ARNT2, ABCG4, ACSBG1, SAMD9L, ANKRD42, TNFSF14, CLTRN, GFI1B, NFIB, FOSL2, PRR7, OXGR1, ATP13A3, AGK, GJB2, AMIGO1, IL22RA1, NMNAT3, MSTN, SERPINB13, SMC1B, SPATA31G1, NAP1L1, PRICKLE4, DCLK1, HLA-DPA1, SERPINE3, LY75, UBOX5, TNFAIP3, SPAG11B, EFR3B, RSAD2, CRHBP, GPLD1, OR10H4, CRB1, PPP1R1B, DPP3, SLC7A11, CORIN, GRIK2, FGF7, EIF4B, USP7, TJP2, SEMA5A, KLHDC7B, IGFL2, DNAH12, NEURL3, ABI3BP, TFCP2L1, TTC6, PPM1A, CACNB2, PRR16, SPDYE4, PCDHB1, DDO, FABP1, POLR2J2, STOML3, UBE2L6, GBP5, CIMIP1, BPI, AP3B2, CUL3, MAP2K6, UBD, ZNF586, PAEP, PLAAT4, DENND2C, PAX1, IL33, CCPG1, NUDT7, SH3PXD2B, GPD1, TNIK, STAC, COL17A1, MYO7A, ATXN7L1, IFIT1, PRR15, CCKAR, CPNE5, ISG20, TNRC6C, LYPD4, PLD4, RIPOR2, CCL5, IGFBPL1, MSMO1, NTN5, YPEL4
Column: 12943_2018_862_MOESM1_ESM.xlsx-s1_VS_s2_fc2-Unnamed_8
Caption: to control cells, HER2 3’UTR-transfected cells showed upregulation of 4670 probes and downregulation of 434**1**  Table S1. Gene fold changes in T47D cells transfected with HER2–3’UTR or control vector. (XLSX 891 kb)

Paper: PMC6090962
